Paper: PMC2759352
Gene lists read by software from the paper's tables and supplementary files (Rummagene). Names were converted to human gene symbols, whatever the organism studied; row order is not kept.

Column: v1.xml-Table_5-Analytes
Genes (11): OXT, GRHL3, CCK, ANG, GAL, NPY, PNOC, TRH, TFF2, VIP, GHRH
